Paper: PMC11742868
Gene lists read by software from the paper's tables and supplementary files (Rummagene). Names were converted to human gene symbols, whatever the organism studied; row order is not kept.

Column: 401_2025_Article_2844.nxml-Table_2-Unnamed_1
Genes (19): CLSTN1, BCAS1, HTRA1, RPS27, COL25A1, CD59, CAMKV, MAP6D1, CLU, LYNX1, HSPB6, FKBP1A, APOE, APP, GPC1, HAPLN2, HAPLN1, PPM1E, VIM

Column: 401_2025_2844_MOESM10_ESM.xlsx-Supplementary_Table_3-Unnamed_1; 401_2025_2844_MOESM10_ESM.xlsx-Supplementary_Table_4-Unnamed_1
Genes (1969): SCAI, BDH1, LNPK, EPB41L1, PDCD6, GET3, FCGBP, COL6A3, UBA6, GRM2, MPC2, OGA, TPT1, ACOT7, AK1, ATP6V1A, PARK7, CAMK1D, SCFD1, TJP1, HSPA4, RTN3, NDUFS2, PSMD11, ANK3, RPL8, IARS2, PHYHIP, PPP1R7, LCN1, COPS3, MACROD1, ABLIM2, SERPINB7, SYN2, CALML5, DLAT, GNA11, TUBB3, SIRT3, ERC2, KHDRBS1, EHD3, MAOA, ARPC5, MSN, MAPRE3, RIMS2, LINGO1, FLOT2, DKK3, FLNC, CPLX2, COX7A2L, SVIP, CLSTN3, GLTP, A2ML1, UBE2V2, DDX3X, FARP1, MPO, DDT, TYMP, OLA1, SLC6A1, EFTUD2, NEBL, CEP170B, ST13, ATP5IF1, IMPA1, TMSB4X, LDHA, DLG2, PRUNE2, SORD, PHGDH, RASAL1, CACNA2D1, ARPC3, SLC8A2, SCN2A, SYT1, DNAJC11, GDI1, TMT1A, GNB2, NPTX1, SNRPD3, AP3B2, IDH3A, HNRNPK, VPS29, ABR, PGRMC1, CAMK4, BSN, COX7A2, RPL12, TPI1, STX12, MAPRE2, OGDH, TIPRL, DCXR, SNRPD2, PSMB1, UQCRB, ATG3, PLCB1, DCTN3, COL4A2, P4HB, DNAJB6, CA2, B4GAT1, APBA1, CALR, ACTB, DLG1, SH3GL2, ELOC, YARS1, GNG2, ATP6V1H, FIS1, NAMPT, GGH, SCO1, IVL, CLASP2, VTI1B, SH3BGRL3, CAP2, DPYSL3, IGSF8, TPPP, COPA, VDAC3, CP, ENDOD1, PYGM, GNB5, LMNB1, GRHPR, RPS14, CDH13, MYO5A, ENO3, HSP90B1, ETFA, VAPB, TUBB2A, CYB5R3, MAP2, CCT4, RAB4A, NUCB2, YKT6, NEDD8, YWHAQ, HADH, MACROH2A1, SEPTIN4, CASP14, NDUFB9, CLTA, NAGK, ILF2, PPME1, HSD17B4, HSPG2, YBX1, RPL18, GDI2, RPS8, SAMM50, ATIC, GPD2, S100B, NPEPPS, DMWD, SPTAN1, PTPN11, HDHD3, ATP6V1B2, DNM3, PDHA1, AIMP1, BDH2, CSRP1, LIN7C, TXNDC5, DLGAP1, SNCA, RAB6B, ARHGDIA, BTF3, WASF1, TSPAN7, SPIRE1, NDUFB4, KCNA2, FERMT2, PVALB, ROCK2, FABP3, UBE2V1, POTEE, BRSK1, RAB31, LRRC47, SKP1, RAB1B, GIT1, UCHL3, PSMA6, PTPRD, DLG4, RPLP0, NFASC, DCTN2, DYNC1H1, CRIP2, NECAB2, SFN, PCBP1, LAMTOR1, PPP3R1, COPS6, KIF5C, ATP1A1, PTPRA, VPS26B, DSP, RPLP2, DNAJC5, PFKP, PRR4, APMAP, ACYP2, VCP, PRR36, OGDHL, DNAJB2, GRIPAP1, ALCAM, LCN2, DEFA1, ISOC2, CRACDL, METTL26, CKM, HSPH1, TFG, SPARCL1, POF1B, SFXN3, ASRGL1, GNG10, VAMP7, G3BP2, TGM2, SNTB1, NRXN2, APRT, TPM2, IQSEC1, EPDR1, ME3, TUBA1B, PIP4K2A, MARCKS, EIF2S1, GAPDH, CLIC4, MAOB, TSTD1, ANKS1B, WDR13, LAMA2, RAB1A, COL4A1, NONO, SFXN1, PAFAH1B3, RACK1, HP1BP3, PPIB, PPP2R5D, APOC3, PHF24, EVI5L, APLP1, HMOX2, NDUFS4, ATP6V0D1, RAB5C, BLVRA, ARFGAP1, TTR, ARPP19, WFS1, RPL27A, MTARC2, MAL2, ARPC4, CCK, NDUFS6, NRBP1, SPRR3, FBXO41, ARRB1, CNDP2, IGBP1, SHANK2, CSNK2A1, HBD, SERPINA1, DHRS7, COX5A, SNAP91, HNRNPH2, PPIL1, NDUFA12, EVL, NDRG1, ABLIM1, KCNAB2, PSMA3, SEC14L2, OLFM1, HLA-DRB5, PNKD, NUCLEOLIN, UBXN6, PSAP, LYNX1, DLD, GARS1, SLC7A5, CCDC6, HSPB6, SPTB, SBF1, SBDS, DLGAP3, DPYSL5, SF3B2, CELF2, STMN3, EPHX1, SRSF1, HOMER1, GPX1, SYT7, CHCHD6, CYCS, SERPINA3, SNCB, TXNDC12, GAA, RPS4X, TUBA8, LGALS9B, TBC1D24, NUDC, CYC1, CMTM4, NRXN1, NDUFA8, PIP, CBR3, PKP4, CPA4, FAHD2A, INPP1, MT3, CORO2B, ELAVL4, MGLL, ARL6IP5, PSMA2, TBCA, CARMIL2, ADO, S100P, ERH, RAB21, S100A9, DYNLL1, NIT2, PGK1, ITIH2, DCTN1, MAPK1, CAND1, CDC42BPA, PKM, VAPA, CLU, MARK2, NNT, MBP, EEF1B2, GRB2, HBB, PRB3, CAMKV, ATP6V1E1, DMXL2, PITPNA, TALDO1, TRAPPC3, GRIA2, L1CAM, HSD17B12, SDHB, GFAP, HINT1, SLC3A2, UQCRH, MYLK, ACAA2, PIN1, PPT1, NARS1, ASAH1, HAGH, AGAP3, EIF3G, HLA-DRB1, SMAP1, NAPB, CNTN1, RPS24, RABEP1, PALM2AKAP2, TUBB, SMAP2, LRPPRC, EDF1, CRYAB, TF, SRI, PDLIM5, PITHD1, PTK2B, AP1S1, PPP1CB, RUVBL1, CSDE1, LMNA, VAMP2, ATP2B1, HPRT1, SPART, MECP2, EXOC4, RHOA, AK5, GPM6A, FSD1, PDIA6, PPP2R5E, RPN1, CENPV, SPR, OXCT1, RPL7A, STAT1, DDAH2, SYNM, TLN1, PKP1, PDIA3, CDIP1, AP2S1, YWHAH, SNAPIN, OMG, RHOT1, MOG, JUP, AMPH, NADK2, SFXN5, CLTC, DGLUCY, DYNLL2, PPA1, NCAM1, TUBA1C, GNAQ, GRN, FSD1L, F2, UQCRFS1, HPX, FUBP3, PSMC1, RPL15, ATP5PO, RALB, NEFM, NIF3L1, CXADR, SERPINB1, MACF1, PLCD3, PDXK, MTHFD1, SH3GL1, PCLO, MFF, EIF3H, SHANK3, TPM1, NANS, TAGLN3, TMED10, CPQ, DNAJA1, NDUFA2, HEPACAM, NQO2, PLXNA1, IGSF21, CALM1, NCAN, NEFL, ACAD8, TK2, CPNE6, ALDH6A1, SLC25A6, MYDGF, MAP7D1, ANXA6, PSAT1, RHOC, ARPC1A, ATP5F1C, RTN1, SNX12, EFHD2, CALML3, PPM1F, GSR, STMN2, PPP5C, SRSF3, PLEC, MYH10, NDUFS7, SNX6, RAB11FIP5, PDE1A, C3, SNAP29, ALDH1L1, HNRNPC, DNAJB1, HPCAL4, HNRNPH1, MDH1, GNAZ, PI16, CAPS, GSTO1, GSTM3, TMPO, ATP2B3, ELAVL1, MDK, TPP1, NDUFA7, SOD3, PCYT2, TIMM13, PSME1, RTCB, H3C1, EPB41L3, COX6B1, ARL8B, CHDH, CCT8, PABPN1, RNASE7, PSMB6, PSMB3, RPS15A, DYNC1LI1, ACTG1, GANAB, ATG9A, NAP1L4, PSMC2, FHL1, ALDOC, CNP, SH3GL3, H1-0, MTPN, HLA-B, VIM, LY6H, LIN7A, VWF, C2CD4C, ETF1, CDS2, TXNL1, SCCPDH, PRDX5, DBI, SIRT2, PALM, PSIP1, COX5B, VCL, CRKL, PLIN3, CYFIP1, LARP1, H2AC20, COPS5, GSK3A, ALDH7A1, TTLL12, WBP2, SYNCRIP, EMD, SPRR1A, CPNE5, S100A14, THUMPD1, RAC1, PTGDS, ARF3, GRPEL1, PDE2A, CSNK1A1, COL1A2, KPNB1, SH3BGRL2, HSPA1A, CRYL1, RAB5A, SLC2A3, CD47, H2BC11, MAP6, DMTN, TRAP1, DSC1, RPS26, ANXA3, CRK, GDA, NUCB1, ARCN1, CD9, PPM1H, S100A7, CCT6A, EIF4A2, KIAA0513, ACOT1, ERLIN2, ETHE1, PCDH7, TSC22D1, DNAJA2, HPCA, NUCKS1, NRGN, OPA1, EZR, ADSS2, RGS7, NCKAP1, GJA1, RELCH, HPCAL1, GUK1, PCYOX1, ABHD10, NDUFB3, CKMT1A, SLC6A17, RDX, S100A8, GPD1L, GFRA2, ATP8A1, C4A, RAP1GAP, RAP1B, TINAGL1, KPRP, ITGB1, BIN1, CNTN2, ME2, SIRPA, LIMCH1, NCOA7, GBE1, PRDX6, APOA1, ACP1, ANXA1, VDAC2, PGM2L1, CDH2, FAH, DHX15, EIF4G1, DSTN, GOT2, RAB7A, RPS20, PTGR1, RSPO3, ARFGEF3, RAP1GDS1, ARL2, ABI1, VAMP1, NCS1, FDPS, LRP1, GPRIN1, UBE2N, NLGN2, SUCLG1, BCAS3, SEPTIN10, COL6A1, NECAP1, NELL2, TXNRD1, MPST, GNAI1, BCAP31, CDC42, HYOU1, SLC6A11, HIBADH, NTRK3, SYNPO, NDUFS3, KBTBD11, NDUFA10, GRM5, ARHGDIB, MAP4, TUBB2B, NSFL1C, LGALS1, PAICS, APOL2, EEF2, ADD3, IQSEC2, WNK2, CADM1, WDR7, BLMH, ATCAY, PDK2, OCIAD1, TPD52, UBQLN2, EIF5, VPS35, KIF2A, ALAD, DNM1, PPM1B, HK1, LAP3, CRYM, GPS1, CA1, SLC17A7, CAMK2A, ATP5PB, CTSG, UBL4A, ALOX12B, FXYD6, PHPT1, LDHB, SEPTIN11, PPP2R1A, MYH9, SH3GLB2, SLC24A2, ADD1, RAB18, FARSB, THBS1, AP1B1, MTFR1L, ALDOA, ISYNA1, PRRT3, KGD4, AGFG1, FGA, MPP2, SNX4, CSTB, UBB, IRGQ, PRKCSH, IDH3B, CHCHD3, MT-CO2, PGLS, CAPN2, CMAS, GNG3, HAPLN2, MYL12B, SCG5, DCTN4, COL25A1, EPRS1, NDRG2, HSPA9, TBCB, MAP2K2, HLA-A, TUSC2, HSDL2, SYN1, REEP5, HINT2, GMFB, SPRR1B, CTSV, XRCC5, AP1M1, ERP29, VDAC1, ADAM23, PABPC1, DHX9, PSMC3, NDUFS8, HSPA5, ATP6V1G2, PRPH, SDHA, FGB, HNRNPR, DDX17, NME2, S100A16, AHNAK, SPTBN4, MPRIP, VPS18, NACA, RPL4, CHGA, COPB2, NDUFAF3, ANXA2, UBE2L3, XPNPEP1, SYN3, TMEM106B, OXR1, HSPD1, BCR, PSMD3, ERP44, ARL3, SYNJ1, SERPINB5, ENOPH1, FSCN1, APOE, LMNB2, HBA1, PPP1R1B, UGP2, PCCB, H1-2, RNH1, USP5, ACTN1, PDXP, ISOC1, PLXNA4, PTPRS, TPM4, SLC1A2, JPT1, CORO1A, YJEFN3, FAM120A, TUBAL3, SLC12A2, BSG, HNRNPA0, STX7, HSPE1, PCSK1N, NCEH1, MT1G, FAHD1, AGL, DPP6, GRIA3, TLN2, SCGB2A1, CSNK1E, SRC, CLIP2, XRCC6, H2AZ1, SND1, ACP2, AK4, PLP1, LOC102724023, VTA1, MAP1S, CNN3, PCCA, PI4K2A, MBLAC2, TUBB6, ESD, IMPDH2, AHCYL2, RPS19, NAXE, NUMBL, ECHS1, NPTN, RPL13A, EIF4B, GPX4, GPR37L1, MYL6, TTC9, AVL9, CTNNB1, AMPD2, DTNA, SEC23A, LGI1, TRA2B, SYT5, RALA, MTAP, GLIPR2, CADPS, NHERF1, CDC50A, CDK5RAP3, VCAN, PGRMC2, EIF3B, ALDH9A1, ZYX, SERPINB12, RBX1, CYB5B, SLC30A3, GLOD4, BCAM, RPS11, PRKCB, SPTBN2, COX6C, GSTP1, H1-4, TTYH1, UCHL1, TUBB4B, SLC9A6, NCDN, RPL7, NAPRT, CAT, DDX1, MAT2A, CDC42BPB, CLIC1, PCMT1, ATP5PD, GAP43, WDR48, SCRN1, ANXA11, CDK5, CPT2, BCAN, CRMP1, CTSD, ACTA2, PDCD5, RABL6, VSNL1, ATP1A3, PPP3CB, FN3KRP, ADAM22, B2M, NEGR1, LAMP2, SYT12, ATP5MG, AAK1, PRRT2, DSG1, ARHGEF7, EPPK1, DPYSL2, ACSS3, PTPRN2, TPD52L2, WFDC12, HNRNPD, DECR1, GLUD1, SOD2, TCP1, CLASP1, CNTNAP1, RPL18A, VAT1, CADM2, TXNDC17, GSPT1, PSMA7, TIMM8A, OTUB1, KIAA1217, ROGDI, ZC3HAV1, PTMA, ACBD7, EIF3CL, ETFB, BAIAP2, NDUFS5, NECAB1, LACRT, SUGT1, ACYP1, CMPK1, NEFH, PPM1E, TRIM3, GNAS, C2CD2L, GSTM1, SULT4A1, TOMM70, LANCL1, IL36G, CAPNS1, RAB6A, REEP2, ATP5F1B, CBR1, SV2B, RPS12, HUWE1, AJM1, TARDBP, CUL4B, NSF, MVD, RARS1, ECH1, PSMB2, HSPA4L, SLC12A5, HMGB1, PSMB7, MAP1A, PADI2, NDRG3, NDUFA5, MARCKSL1, TPPP3, GPM6B, GAS7, BAG6, USP9X, TGM1, CANX, SERPINB6, NENF, PTGES3, MARK1, SOD1, KIF21A, PICALM, FXYD7, HARS1, AKR7A2, DCLK1, PTPRN, SQSTM1, ALDH1A1, ACO1, RPS28, MLF2, DCD, PON2, WIPF2, SEC22B, CKB, ACTN4, CADM3, HAL, PDIA4, HSPA8, AP2B1, PDAP1, FAU, SEPTIN2, MAG, UBA1, ARFIP2, TRIM28, ILK, NDUFA13, NCAM2, DBT, GDAP1, ACADVL, RPS18, KIF5B, ELOB, PTK2, GABBR1, SORBS2, GNB1, TKFC, PEF1, DIRAS2, PTRHD1, STMN1, RBM14, CAMK2B, PLCD1, NDRG4, LSAMP, DMBT1, CPT1A, FKBP1A, HNRNPL, DPYSL4, RTN4, MTCL3, AZGP1, SUB1, TUBB4A, DNPEP, GLUL, RPL26, HNRNPF, IPO5, PDHB, POR, SEC31A, RUFY3, NIPSNAP2, SCAMP1, RPH3A, COPS8, MATR3, TOM1, PURB, PRRT1, SRGAP3, G6PD, PHB1, SLC25A22, RDH11, CAP1, TBCD, EHD1, PCBD1, EIF4H, SERPINA12, DGKQ, RCN2, QSOX1, SGTB, ATP5F1A, HNRNPA1, RAB3A, STXBP1, NUDT3, LTF, FTH1, HACD3, TOLLIP, APCS, DLG3, H2AC21, CORO1C, STAM, HDDC2, ATP5PF, CNTNAP2, VPS16, HNRNPA3, GSTM2, TCEAL5, GPNMB, GMFG, XPO1, VGF, SH3BGRL, GOT1, SORBS1, PCDH9, S100A10, NDUFA6, BBOX1, PPIA, YWHAB, MAP2K1, CRAT, CHGB, FMNL2, FKBP2, PAFAH1B1, CHL1, SNTA1, WDR1, HADHA, PGAM1, STOML2, FLOT1, PCDH1, LASP1, PPP3CA, ACTR1A, ICAM1, NUDT16, SEZ6L2, LIN7B, ALOXE3, RPS3, AMY1B, PSMC5, UQCRC2, WDR47, CFL2, A2M, TUFM, WDR37, RAB5B, SYNPR, PHB2, USP14, SERPINC1, COXFA4, ESYT2, FH, AP3M2, PAM, ACSL6, SEPTIN9, PIP4K2C, RNPEP, FLNA, ARHGEF2, NDUFA9, RHOB, PRDX1, ITPKA, PPL, DYNC1I2, H1-5, TRIM2, PBXIP1, GNPDA1, PTPRZ1, GNAI2, RAB11B, RCN1, STXBP5, MMUT, ARF5, INA, DPP7, GPC1, PPP2R2A, APP, PEBP1, GSTK1, EIF2S3, TWF2, COMT, GFUS, SLC2A1, BAG3, RPS7, CST6, HMGN2, ATP6V1D, SUMO2, SNX2, TBC1D10B, ATP2B4, FABP5, EEF1G, RPL13, CAMSAP3, SERPINB3, LANCL2, PHYHIPL, PDHX, VTN, GABRB2, COTL1, CEP170, FGF1, RAB10, PRPF19, CCT2, FYN, TNPO1, DDX39B, EIF5A, OLFML3, RAB4B, ICAM5, GLO1, PIGR, AUH, PITRM1, QDPR, PRXL2A, PACS1, PRODH, TFAM, LORICRIN, AKR1B1, APEH, CORO1B, DYNC1I1, EEF1A2, SEPTIN6, GNAO1, SARS1, RAB2A, THY1, USO1, ANK2, PRDX2, CADM4, PEA15, PURA, RPS3A, HLA-DRA, RAB3C, MCCC1, AQP4, PFAS, DBN1, DDOST, ALDH2, ATP6V0A1, CHMP4B, CRYZ, GRIN1, CLTB, C5, TAGLN, SCARB2, ATP6V1C1, CPNE3, SV2A, NAXD, SDCBP, PLPPR4, ADH5, TPRG1L, AGAP2, PDK3, NUTF2, COL1A1, NRCAM, PSMA1, FN3K, DSC3, XPO7, CASKIN1, CEP290, BCKDHA, PSMB5, PFDN1, LAMC1, TIMM50, GNG12, FASN, MAP1B, PAFAH1B2, RIMS1, OAT, CAPG, HRAS, ATP1A2, TJP2, SRPK2, CDSN, NDUFV2, NDUFC2, SFPQ, ABI2, ANXA7, DBNL, PRKCA, LONP1, SETSIP, NUDCD3, PI4KA, CCT5, IDH2, DUT, OXSR1, DPP10, PREPL, GABRA1, TXN, ACAT1, SGIP1, HIBCH, SYNGR3, CST3, PPP1R21, PLTP, MAPT, MIF, PA2G4, TPM3, RPS25, LTA4H, SERPINB4, CFAP47, SLC25A11, SLC7A14, GDPD3, STIM1, ATAD3A, CLCN6, SYNGR1, HSD17B10, SERBP1, SLC2A13, PFDN2, CCT7, PTMS, PPP1CA, SPRR2E, FUS, PTN, VAT1L, DIABLO, NQO1, UPF1, MADD, FAIM2, HSP90AB1, HADHB, PANK4, S100A2, DUSP3, STUM, NRXN3, PFKL, KHSRP, LLGL1, CAPN1, APOO, OGT, CLVS2, STIP1, GNB4, SPTBN1, GART, BLVRB, RUVBL2, SLC25A12, KPLCE, SH3GLB1, SNAP25, MBOAT7, SRSF4, ACOT9, SLC25A3, GGT7, YWHAE, PRKAR1A, RPS16, ATP2A2, RANBP1, NCSTN, AP3D1, YWHAG, AHCY, CD59, ARF4, STUB1, PSMC4, PGM3, ATP1B2, FAM171A2, MAP6D1, RPS13, RPL6, CEND1, HEBP1, PSMD6, GSDMA, ACTR1B, PDCD6IP, PNPO, CTTN, RPS17, LHPP, KNG1, PEPD, UBE2O, RPL23A, GPRC5B, BCAS1, ANXA5, IVD, ADRM1, NDUFV1, NT5DC3, STRAP, PRKACA, STX1B, PACSIN1, RPL21, PRDX3, PCP4, CC2D1A, ACAA1, MYEF2, PSMD1, SNX1, RAB8B, UQCRC1, DDAH1, ACOT13, SLC1A3, MINK1, HAPLN1, BCL2L13, UBQLN4, RMDN3, CSE1L, DARS1, NPY, BASP1, TMEM163, DNPH1, DTD1, RTN4RL2, AHSA1, GMPR, FDXR, GSN, RAP2B, C1QBP, GYG1, NTN1, ATL1, TSN, PTGR2, RAB27B, TARS1, COPG2, TGM3, COPS7A, LAMA5, RAB14, ITM2C, GNA13, LGALSL, SYNGAP1, ACTR2, H4C1, S100A1, AHCYL1, CAMK2G, COX4I1, H1-10, ENSA, CLSTN1, SORT1, SPON1, WARS1, SYT11, HSPA2, SLPI, AKR1A1, SEPTIN8, CD81, TANC2, ACADM, PAK1, MAN2C1, PLPP3, NFS1, SEPTIN5, GSS, WASL, MFN2, SDR9C7, NDUFB6, CKAP5, SMOC1, ENO2, ACTR3, NDP, RPS5, PLPBP, SGTA, MYADM, ATP1B1, PFN1, NECTIN1, DIP2A, CTNND2, ILF3, PTBP1, GNG7, LETM1, NPM1, HDLBP, ARPC2, FABP7, IDH3G, GRIA1, TAGLN2, NIPSNAP1, PSMB4, CD44, PPP1R9B, HP, RPSA, NCCRP1, LGALS3, EIF4A1, ATP6V1F, PSMA4, TNR, DMD, ARHGAP21, NAP1L1, ECI1, HNRNPU, ABAT, PYGB, DCAKD, FKBP4, LAMB2, SLC25A5, RAB12, ATP5MK, ARPC5L, MDH2, NAPA, PRKAR2A, SYP, ATP2B2, RAN, SCG2, PGM1, KLK10, SRSF7, SEPTIN3, ITSN1, PLD3, ATP6V0C, RIDA, SRCIN1, CAMKK1, HTRA1, CARS1, RPS27, MYO18A, PC, GSTT1, RPL24, GNL1, PTPA, MAPK3, NTM, NHERF2, MYH14, PSD3, NAPG, RPL23, DES, CFL1, ITGB2, GLS, GLG1, CNRIP1, PIP4K2B, CS, HDHD2, CCT3, SCG3, CAPZA2, APPL1, PFKM, EPHA4, ACTR3B, ATP6V1G1, RPL3, GPHN, C1QC, CALB2, PSPC1, ALDH4A1, SAR1A, USP7, DYNLRB1, CISD1, APOD, FKBP3, SGSM1, GABARAPL2, ACO2, DDB1, JCHAIN, EIF4A3, SERPINB8, S100A11, RPL31, AP2A1, PKIA, PPFIA2, HNRNPH3, PGD, STOM, LSM3, PRKAR2B, SUCLA2, GDAP1L1, SDC4, PPFIA3, PALS2, RPS10, CPNE1, RPL11, AKAP12, PIP5K1C, INPP4A, TUBA4A, H2BC12, TRIO, CSK, TKT, LAMTOR4, OPRPN, PSMD2, MAP1LC3A, MAPRE1, PHACTR1, RYR2, OPTN, RPL19, AP2A2, RPS2, FTL, WASF3, NDUFB11, PRPS1, CDC37, SPINK5, ME1, BAX, SCIN, AIFM1, ALDH3A2, SSBP1, PRPSAP2, TST, TNC, UQCRQ, TMSB10, OPCML, GPI, LYZ, HAPLN4, SCAMP3, RBMX, CSTA, CAPZB, DYNC1LI2, GC, RAPGEF2, UBAP2L, SACM1L, FRRS1L, AASDHPPT, APLP2, RPS21, FLNB, STX1A, NDEL1, CACYBP, ASS1, ATP9A, PGAM5, IDH1, PRNP, PGM2, EPS15L1, DIRAS1, NDUFB8, ACSS1, EIF3J, DNM1L, IMMT, AP2M1, HNRNPA2B1, ACAT2, SLC25A4, TAX1BP3, HGS, FGG, PPP2CA, EPB41L2, CTBP1, NDUFV3, SLC8A1, AFG3L2, DCLK2, BPIFB1, SHMT2, CTNNA2, NDUFB10, EEF1D, QKI, SEPTIN7, ACLY, COPS4, AARS1, CYB5R1, ANXA4, MECR, CHMP2A, CSNK1D, ECM1, SMPD3, NCKIPSD, RPL17, CAMK2D, CPE, ADD2, PNP, SLC1A4, DLST, PPID, MTCH1, NDUFB7, LGALS7, ENPP6, RAB35, EPN1, SELENBP1, S100A13, RAB3D, OPALIN, KLC1, PREP, PRH1, ALDH5A1, PPP1R2, LAMP1, SNX3, PRKCG, CTSB, PRKCE, HIP1R, RAP2A, HEBP2, SLC4A1, FBXO2, H2AC4, HNRNPM, ENO1, ADGRL1, BMERB1, NDUFS1, SLC4A4, DNAJC6, CHP1, MAT2B, HSPB1, MYL6B, AK3, S100A6, GAD2, MMAB, KCTD12, SNCG, PFN2, RUNDC3A, TMOD2, PSMD4, SBSN, KRAS, MX1, PSMC6, VPS4A, NID1, ATP5F1D, HSPA12A, AMER2, CIRBP, ATP5MF, ACTN2, CYRIB, SLC44A2, PRKRA, CAPZA1, GLRX, GCDH, VPS52, PSMD14, CARHSP1, RAD23B, GRK2, EIF3A, KIF1A, ARL8A, FARSA, TTC1, MTCH2, HSP90AA1, PSMA5, AGRN, CYFIP2, TOM1L2, ARHGAP1, ATP5ME, LCP1, PCBP2, HBG2, NDUFB5, NPTXR, ARG1

Column: 401_2025_2844_MOESM10_ESM.xlsx-Supplementary_Table_5-Unnamed_1
Genes (20): APOE, VIM, DPYSL3, DSTN, CLU, ENPP6, UQCRC1, SEPTIN5, GART, HAGH, HSPB6, GFAP, PDHB, BIN1, CKMT1A, SYNM, STXBP1, PADI2, TUBA4A, PDXK

Column: 401_2025_2844_MOESM10_ESM.xlsx-Supplementary_Table_5-Unnamed_9
Genes (20): VIM, TUBA1B, NDUFS8, VDAC1, TMPO, HAGH, CARHSP1, CLU, CYCS, HEPACAM, PCDH9, DSTN, HSPB6, CYC1, SFXN1, EIF4A3, LMNB1, H1-5, NDUFS5, HSPA12A

Column: 401_2025_2844_MOESM10_ESM.xlsx-Supplementary_Table_5-Unnamed_17
Genes (20): PRKCA, H1-4, SYNPR, SORBS1, SEPTIN6, DSTN, HNRNPA2B1, ACTR3, LMNB2, H2BC12, PPM1E, CYC1, NDUFS8, EFHD2, CLU, CAP2, WARS1, AKAP12, TLN1, PRKCG

Column: 401_2025_2844_MOESM10_ESM.xlsx-Supplementary_Table_14-Unnamed_1
Genes (30): ACSS3, VAMP7, IL36G, TIMM8A, S100A7, CLCN6, SFXN5, S100A16, ITM2C, ARFGEF3, NELL2, NRXN2, TTR, EPPK1, SCGB2A1, HPX, ATG9A, PVALB, CYB5B, ACP2, PTPRN2, RPS7, GGH, S100P, VWF, NTN1, THUMPD1, LCN1, RUNDC3A, OLFML3

Column: 401_2025_2844_MOESM10_ESM.xlsx-Supplementary_Table_15-Unnamed_1
Genes (298): GNB4, GFAP, PPA1, TFAM, RPL13A, FGG, S100A8, RUNDC3A, ESD, PSD3, RIMS1, RYR2, NCAN, IL36G, TTR, REEP5, SERPINB12, MAG, PVALB, RPS2, AJM1, GLIPR2, GSTT1, S100A16, TSTD1, MARK1, ARL2, DSP, MAP1LC3A, VIM, GABBR1, CARHSP1, HAL, NLGN2, CRIP2, LAMP1, VAMP7, ACSS3, PSMA2, ANXA4, GNL1, GNG12, DKK3, CLU, PREPL, PTK2, PIGR, NACA, S100P, VGF, CAMK1D, STMN2, S100A6, ATP1A3, PLP1, PSAP, PTN, HSPB1, STOM, SCGB2A1, CST3, CAPS, ADO, SYNM, SERPINB1, GPR37L1, NELL2, CEP290, SERPINB4, C4A, PRUNE2, MBP, SYT11, SLC9A6, NQO1, TOLLIP, NRXN1, TIMM8A, ACTR1A, RBX1, EPDR1, APLP2, LY6H, ARFGEF3, AMPD2, BCAS1, FKBP1A, GABARAPL2, MOG, SERPINB3, PI4K2A, TK2, CNP, GPM6B, GPNMB, SNAPIN, PTGR1, GRM2, HTRA1, RPL15, CELF2, HDHD3, ICAM1, UPF1, EPPK1, GDPD3, C1QC, SERPINA1, IVL, HINT1, LAMTOR4, NRXN2, OLFML3, PTPRN2, SLC6A1, PADI2, APOE, HPX, BSG, GAA, CSNK1D, SCIN, HBB, ALCAM, PSMC6, CPA4, LCP1, HLA-DRB1, TYMP, RPS24, MPP2, ROGDI, RPH3A, RIMS2, HSDL2, TGM2, LAMA2, S100A11, DMD, HLA-DRB5, CLSTN3, PRKCE, HNRNPH2, CD59, MDK, MAP4, ALOX12B, THUMPD1, DNAJA1, ISYNA1, JUP, GNG3, CD44, ATP9A, NDUFB5, CYB5B, PNKD, BCL2L13, PTPA, JCHAIN, RTN4RL2, EPHX1, ARL8B, NDUFA8, PNP, DPP7, RPL21, GSPT1, DES, CLIC1, MPRIP, S100A1, PPT1, ACAA1, PLCD1, SH3BGRL2, ALDH4A1, ARHGDIB, SFXN5, RPL31, CLCN6, TINAGL1, RPL13, DCD, TTC9, CSK, HEBP1, EPHA4, GCDH, RPS13, HNRNPA0, PRKRA, ATG9A, NAMPT, PKP1, RPS7, CDC42BPA, VPS18, CAMKV, SLC2A3, TUBA1C, SPON1, LRP1, RPL18A, SPTB, MAP6D1, TMEM163, LGALS9B, KCNAB2, GPX1, POF1B, VWF, LYNX1, FTL, SDCBP, COL25A1, S100A7, NEGR1, SVIP, ENPP6, LAMTOR1, ARL8A, HBA1, RAB11FIP5, B2M, S100A14, CHDH, DSG1, CTSD, SMOC1, TPP1, PCDH7, SPART, ARG1, NDUFB10, MSN, NCOA7, CTSB, CLSTN1, STX12, HSPB6, TIPRL, NCSTN, C3, SLC30A3, ACADM, APOA1, TBC1D10B, PLD3, RAP2A, ITM2C, SCARB2, GRN, GRM5, PPM1E, YJEFN3, PPM1H, SOD2, ETHE1, RHOB, MACROH2A1, SIRT2, SHANK2, HADHB, LCN1, HAPLN2, RPS27, CAPG, AIMP1, OLFM1, ACP2, GPC1, EIF4A1, DSC3, PHACTR1, RMDN3, APP, SDC4, SERPINB5, STUM, NPTXR, PRRT1, RPL19, GGH, OPALIN, CXADR, NCCRP1, SERPINA3, DNM1, TCEAL5, TMT1A, ACADVL, PALM2AKAP2, NTN1, LAMP2, HAPLN1, SEPTIN10, HSD17B4

Column: 401_2025_2844_MOESM10_ESM.xlsx-Supplementary_Table_16-Unnamed_1
Genes (559): PGM3, HLA-A, SYNGR1, WDR47, NAMPT, PCBD1, STXBP1, MBP, SLC6A1, LMNA, SULT4A1, PPP3R1, TPPP3, HNRNPR, OGDHL, GRIA2, SLC25A22, EDF1, PDXK, TUBA4A, GFAP, PACSIN1, FIS1, UBXN6, HP1BP3, TKFC, NCCRP1, PRKAR1A, ARPP19, STMN2, RAP2A, CYC1, ACADVL, STAM, H1-10, RPS16, A2ML1, KCNAB2, TMSB10, PPT1, NDUFS2, DLG3, STOM, EPDR1, STX1A, FGG, PRKCB, FAM171A2, LGALSL, HSPG2, ANXA3, ZC3HAV1, PCDH7, NRGN, LLGL1, PPM1E, NLGN2, AHNAK, SPARCL1, AP3B2, ILK, CLIC1, SYP, APOO, HNRNPH2, SYNGAP1, PRDX6, DSG1, HSPA12A, LSM3, BPIFB1, CDC50A, AK5, AGRN, H2AC4, SLC8A1, HNRNPA0, GPD2, GLRX, SERBP1, IDH2, TXNDC5, SNCB, CEP170, PDHB, RGS7, NDUFS5, NDUFB9, VCL, APLP1, GRIA1, TRIM28, H2AC21, XRCC6, HNRNPH3, NPY, EPB41L2, H4C1, RASAL1, SYN3, TUBB6, ATP8A1, PSAT1, NCDN, GUK1, ACTR3, GJA1, ILF2, DTNA, NDUFS6, PITPNA, ARPC2, LAP3, SERPINB1, MT3, FUBP3, COL1A2, ALAD, FLNA, FKBP1A, MATR3, BCAM, SLC24A2, SYNPR, PBXIP1, CDC42, SMAP1, PFKP, CBR3, UCHL3, FTL, EEF1B2, VAMP1, SLC17A7, TNC, H2AZ1, SRC, NPM1, CALM1, KCNA2, YJEFN3, NQO1, CNN3, DNAJC6, TUBB2B, CSNK1E, EMD, HNRNPA2B1, TXNDC12, NID1, ABLIM2, ARL2, NCAM2, TST, H3C1, PPM1F, SEPTIN6, FXYD6, PSMD4, DPP6, SEC31A, HDHD3, ATP1A3, APLP2, DGKQ, SLC7A14, RPL15, CPT2, APOE, ECI1, STXBP5, NIPSNAP1, PLCD1, RTN4RL2, PLEC, THY1, CSNK1D, PLPPR4, GNA13, DBN1, RABL6, ETHE1, SMPD3, GART, CAMK2A, KHSRP, OPRPN, TUBA1B, TRA2B, MAG, BLVRB, ILF3, HAGH, DES, SLC25A4, HAPLN1, TSTD1, ARG1, TUBB4B, VDAC1, NECTIN1, SNRPD3, RTN1, STAT1, TINAGL1, PPP5C, ANXA5, SUCLG1, HTRA1, ANXA1, DUSP3, CAMK2G, SERPINA1, SH3GLB1, COX4I1, SDCBP, PCP4, TGM1, TWF2, PPIL1, OAT, THUMPD1, BAG3, LAMC1, TPI1, HPCAL1, PSPC1, RAB1B, CPNE6, SNAPIN, SORD, RBM14, HMGN2, PCSK1N, GPX4, PKP1, ATP9A, VDAC2, SRSF1, PPA1, TAGLN2, JPT1, DSTN, ARHGAP1, OXR1, MPO, H1-0, CAPZB, ATP5MF, MSN, COL4A1, FBXO2, HINT2, MTCH2, NDUFV2, FGF1, CISD1, GAP43, LAMB2, SEPTIN9, COL4A2, MAP4, HACD3, ASS1, PDLIM5, CENPV, CAT, XPNPEP1, GPNMB, PRKCA, CAP2, HEBP2, PHGDH, ARFIP2, EZR, PRKCE, VGF, CACNA2D1, NRXN2, HEPACAM, EIF4A3, SERPINB12, TF, IDH3A, SBDS, TFG, NPTXR, NTRK3, RAB3A, BIN1, NQO2, FLNB, TSC22D1, HSPB1, DYNC1I1, ACTB, COL6A3, SERPINC1, STIM1, CLU, CDH13, COL1A1, ATL1, VAT1L, SNRPD2, NDUFA12, COPS7A, PTGES3, CKMT1A, SFPQ, WARS1, AQP4, MAL2, SNTB1, H2BC11, TTC1, NAPRT, APOL2, DUT, RALB, ALDH1A1, TBCD, CDC42BPA, VAMP7, HNRNPL, PTK2B, CARHSP1, CD59, RAP2B, SELENBP1, CFL1, MYADM, C4A, NDUFS7, VIM, MTAP, NDUFAF3, SEC14L2, SMAP2, TUBB2A, DSC3, PSAP, LAMA5, APP, DYNLL1, NCS1, CAPG, NIT2, CADM3, CD44, TPD52, CCK, EIF4B, SVIP, CIRBP, SNX2, NEFH, SAR1A, NDUFB7, SPR, CSTB, MGLL, SERPINA12, FN3KRP, HSD17B12, DBT, MARK1, ALDH1L1, ITIH2, SEPTIN5, SRSF4, SIRT2, CYCS, DCAKD, DYNLL2, TUFM, PTMA, CRYL1, TMSB4X, RPS27, UQCRQ, RHOT1, PHACTR1, SORBS1, TANC2, DCD, ALOX12B, RBMX, ADD3, HAPLN4, CPLX2, TUBB4A, COTL1, MAP2K1, PCDH9, RIMS1, SYT12, HLA-DRB1, CNTN2, SRSF3, HBA1, HAL, SCAMP3, SCN2A, GNG12, HPCA, GYG1, PADI2, ANXA4, HNRNPF, ANKS1B, LAMA2, GMFB, TAGLN, PIGR, TTC9, BCL2L13, AKAP12, BCR, SUCLA2, SLC25A3, HBG2, NADK2, KLK10, BLMH, MYEF2, DDX39B, SOD3, CBR1, HNRNPC, PLP1, F2, OTUB1, PDE2A, GSDMA, CDIP1, S100A8, ABLIM1, H1-5, SLC4A1, GRIA3, SYNM, DLGAP3, TGM3, MOG, HSPB6, ICAM1, MMUT, FGA, COL6A1, PSMB7, S100A6, CDK5RAP3, GLS, TMPO, BDH2, LRPPRC, CD9, PSMB4, S100A9, PRXL2A, PGM2L1, PLPP3, STMN1, NDUFA10, RAP1GDS1, CNP, HPCAL4, PTGR2, CYFIP2, SRSF7, WDR1, ALDH3A2, PLIN3, MACROH2A1, NUCLEOLIN, NONO, RCN2, GNAZ, PRKCG, PRDX3, SUMO2, PHPT1, NUDC, RPS13, DHX9, STX1B, EEF1A2, H2BC12, C1QC, SLC4A4, RUVBL2, MAPT, ENPP6, ICAM5, ATP1B1, TJP2, H1-4, EFHD2, ATP6V0D1, KCTD12, HLA-B, NACA, COX6B1, TIMM13, GNPDA1, ARPC3, NT5DC3, HNRNPM, BASP1, LY6H, H2AC20, VPS26B, ELAVL1, RPH3A, ACYP1, CHGA, PABPN1, DNAJC5, UQCRH, SQSTM1, SFXN1, L1CAM, LANCL2, HMGB1, LMNB1, SYT1, RPL17, SLC25A6, UQCRC1, PVALB, CAPN2, NDUFS8, TUBA1C, FHL1, CDK5, SYNPO, H1-2, ISYNA1, ITGB1, CAPS, TRIO, G6PD, IARS2, ACO2, OGT, HMOX2, TLN1, DPYSL3, MPRIP, EPHA4, VDAC3, NDUFB6, LMNB2, CADPS, XRCC5, SFXN3, ATP6V1F, NDUFA13

Column: 401_2025_2844_MOESM10_ESM.xlsx-Supplementary_Table_17-Unnamed_1
Genes (7): LAMTOR4, SERPINB4, ALOX12B, RBX1, LAMA2, ACP2, HLA-DRB5

Column: 401_2025_2844_MOESM10_ESM.xlsx-Supplementary_Table_17-Unnamed_9
Genes (21): SERPINB5, PIGR, SERPINB4, HLA-DRB5, TTC9, HAL, IL36G, ALOX12B, SCGB2A1, MPRIP, GGH, LAMTOR4, PCDH7, CPA4, PNKD, RIMS2, S100A14, CEP290, TK2, LAMA2, GDPD3

Column: 401_2025_2844_MOESM10_ESM.xlsx-Supplementary_Table_18-Unnamed_1
Genes (131): SYNM, ACP2, APOE, MAP6D1, OLFML3, LCP1, C3, LYNX1, RPH3A, SERPINB4, POF1B, PRUNE2, MOG, MARK1, ICAM1, AJM1, ADO, NELL2, SLC9A6, GPNMB, CLSTN1, GRM2, C1QC, ARHGDIB, PLD3, EPDR1, RPL13A, PRRT1, OLFM1, FKBP1A, LGALS9B, DPP7, NCSTN, TCEAL5, PRKCE, TOLLIP, VGF, TFAM, VAMP7, RPL13, PVALB, DES, PSD3, SPON1, NLGN2, PI4K2A, ARL8B, PLP1, EIF4A1, SH3BGRL2, PSAP, VIM, VPS18, NRXN1, SEPTIN10, LAMTOR4, PPT1, MPP2, ATP9A, LRP1, CTSB, GAA, RPS27, ENPP6, CLU, GABARAPL2, PPA1, LAMP2, PPM1E, CELF2, SMOC1, AIMP1, GPC1, GLIPR2, KCNAB2, STX12, SCARB2, YJEFN3, RBX1, TYMP, RPS13, SNAPIN, CLCN6, PREPL, ALOX12B, SDC4, GPR37L1, MAP4, NTN1, TPP1, COL25A1, MACROH2A1, BCAS1, CAMKV, HAPLN2, CTSD, RPL21, SHANK2, DSC3, LAMP1, LAMA2, CLSTN3, CD59, TINAGL1, C4A, HLA-DRB5, HSD17B4, TGM2, NCAN, ATG9A, FTL, SYT11, APLP2, ACAA1, HLA-DRB1, HTRA1, PTN, RPL15, GRN, HAPLN1, ESD, RUNDC3A, MDK, ARL8A, GPM6B, RPS2, LAMTOR1, SCIN, APP, ITM2C, HSPB6

Column: 401_2025_2844_MOESM10_ESM.xlsx-Supplementary_Table_18-Unnamed_7
Genes (145): STXBP6, RAB39B, APLP2, ARHGEF2, ARL15, NDP, PLXNA4, RDX, PTPRN, CAPS, TOLLIP, PIP4P1, NQO1, APOA1, BCAS3, EZR, COPS3, LGALS9, VIM, NPTX1, COL25A1, RYR2, VPS33B, NPLOC4, LARP1, ITM2C, SYNM, LRP1, VPS18, NCALD, ATP9A, C4B, MSN, APOE, PRKD3, MBP, SHANK1, STX12, SLC12A5, MDK, SLC9A6, JAM3, TSN, C4A, SDR39U1, CNP, VGF, PTGDS, NRXN3, NRXN2, VPS11, SPON1, NDUFS5, C3, HTRA1, ITGB2, STX8, MAG, SH3GL3, AGAP2, WASF2, RRAGA, CAMKV, TMEFF2, SERINC1, PLCD1, SERPINE2, SMOC1, NRXN1, SYT11, GPNMB, NTN1, SCIN, ARL8A, CLCN7, APLP1, APCS, SIRT2, HLA-DRB1, CLU, RPTOR, EIF4G2, TOM1, PSAP, ACP2, STX7, FGF1, PA2G4, APP, H2AC14, TMX1, PMPCB, PLEKHB1, DDRGK1, MECP2, ARFGEF3, EMC2, TPP1, TGFBI, CRTAC1, PLP1, ATG9A, PPT1, COL6A3, VAMP7, SAMHD1, CLSTN3, LAMTOR1, ITGB4, RRAGC, PLD3, CLIC1, FLT1, SCARB2, CFH, RSPO3, CLCN6, CPE, CAPG, ARFGAP1, GPC1, GNG12, MYADM, TMEM106B, PKP4, C1QC, PI4K2A, AGRN, DKK3, S100A6, NELL2, METTL26, FERMT3, COL18A1, ANK3, C1QB, ARL8B, GFAP, PADI2, OLFML3, CLSTN1, RUNDC3A, VTI1B, HNRNPD, ENAH
